Gene lists read by software from the paper's tables and supplementary files (Rummagene). Names were converted to human gene symbols, whatever the organism studied; row order is not kept.

Genes (14): SDHA FTO ACTB METTL14 YTHDF2 YWHAZ YTHDC2 RPL19 METTL16 YTHDC1 METTL3 VIRMA YTHDF3 ALKBH5
Column: 10815_2025_Article_3444.nxml-Table_2-Symbol

Paper: PMC12167201
